Paper: PMC11451363
Source: Rummagene, which extracts columns of genes from supplementary tables. Genes are given as human symbols even where the study used another organism, and not in the table's order.

Column: mmc3.docx-1-Monoclonal_antibody
Genes (8): CD7, CD33, PTPRC, ITGB3, ANPEP, CD34, KIT, GP9
